Source: Rummagene, which extracts columns of genes from supplementary tables. Genes are given as human symbols even where the study used another organism, and not in the table's order.

Genes (88): HP TF TMPRSS6 ISCA2 ABCB10 ALAD FTMT BMP6 LCN2 SLC48A1 ISCU SFXN2 SLC22A17 SLC39A8 SCARA5 ABCB7 CD163 HJV SFXN5 ABCB8 TFR2 STEAP1 UROS ALAS1 FTHL17 NCOA4 NDFIP1 ISCA1 CYBRD1 HMOX2 NFS1 SFXN3 ABCG2 MON1A FTL ABCB6 TFRC FLVCR2 CP SLC40A1 HMOX1 STEAP2 CIAO1 HFE NFU1 SLC11A1 SLC11A2 HAVCR1 HMBS CUBN LRP1 PCBP2 SLC46A1 PCBP1 FECH ACO1 STEAP3 EPAS1 LTF SFXN1 ATP6AP1 IREB2 CIAO3 MTF1 SLC25A37 SLC39A14 FXN ALAS2 FBXL5 FLVCR1 PPOX SLC25A28 BDH2 HAMP EIF2AK1 GLRX3 UROD HIF1A ERFE HEPH NUBP1 VMA12 STEAP4 LRP2 HPX FTH1 HIF1AN SFXN4
Column: CNS-30-e14386-s001.xlsx-Table_S3-Unnamed_1; CNS-30-e14386-s001.xlsx-Table_S3-Unnamed_2

Genes (83): STEAP3 SFXN3 EPAS1 HP ERFE HMOX2 ABCB8 TMPRSS6 ABCB6 TFRC PCBP2 CYBRD1 FTL SLC39A14 NDFIP1 SFXN5 SLC11A1 ISCA1 HIF1AN ABCB10 ALAD CD163 HPX FLVCR1 IREB2 SFXN2 LRP1 SFXN1 ALAS1 SLC11A2 FLVCR2 NUBP1 MTF1 LRP2 STEAP4 EIF2AK1 UROS TFR2 UROD PPOX ACO1 ISCA2 FECH HEPH BMP6 HMOX1 LTF SLC48A1 SLC25A28 ABCG2 NFU1 SCARA5 PCBP1 STEAP1 SLC46A1 HIF1A GLRX3 SLC25A37 NFS1 VMA12 HFE SLC22A17 CIAO1 CP SLC40A1 FXN CIAO3 SLC39A8 ISCU MON1A NCOA4 FTH1 ATP6AP1 TF HMBS SFXN4 STEAP2 BDH2 ALAS2 ABCB7 CUBN FBXL5 HAMP
Column: CNS-30-e14386-s001.xlsx-Table_S4-Table_S4_Differential_expression_of_IMRGs_between_glioma_and_normal_samples_in_the_TCGA_dataset

Genes (7): HMOX1 STEAP3 LTF HP CD163 SLC40A1 CP
Column: CNS-30-e14386-s001.xlsx-Table_S5-Table_S5_The_importance_index_of_seven_prognostic_IMRGs_derived_from_random_survival_forest_model

Genes (10): PIK3CA TP53 ATRX IDH1 NF1 PTEN EGFR CDKN2C RB1 PIK3R1
Column: CNS-30-e14386-s001.xlsx-Table_S9-Table_S9_Significantly-mutated_genes_across_different_risk_groups_in_TCGA_cohort

Genes (11): IDH2 FUBP1 TP53 IDH1 ZBTB20 CIC BCOR PIK3CA NOTCH1 ARID1A ATRX
Column: CNS-30-e14386-s001.xlsx-Table_S9-Unnamed_3

Paper: PMC10848104
